Gene lists read by software from the paper's tables and supplementary files (Rummagene). Names were converted to human gene symbols, whatever the organism studied; row order is not kept.

Genes (736): ABCC1, ABCC2, ABL1, ABLIM1, ABRAXAS1, ACAP3, ACTN4, ACVR1B, ADAM7, ADAMTS8, ADAMTSL3, ADCY8, ADCY9, ADGRD1, ADGRV1, AFF1, AFF4, AFG2A, AGAP1, AGFG2, AHCYL1, AHCYL2, AHI1, AHNAK, AKAP10, AKAP12, AKNAD1, AKT3, ALCAM, ALK, AMD1, AMOTL2, AMPH, ANAPC13, ANGPT1, ANKFY1, ANKRD33B, ANKRD40, ANKS6, ANXA2, AP2A2, AP3S2, APBB2, APIP, APP, ARHGAP10, ARHGAP26, ARHGAP32, ARHGAP44, ARHGEF12, ARID1B, ARID4B, ARK2C, ARL15, ARMC9, ARNT2, ASPSCR1, ASTN2, ATG13, ATG5, ATP13A2, ATP6V0E1, ATXN10, ATXN7L1, ATXN7L3B, AUH, AUTS2, B4GALT5, B9D1, BABAM2, BACH2, BAHCC1, BCAR1, BCKDHA, BCL2, BCL2L1, BCL2L13, BCL7A, BDNF, BICRA, BIN1, BMP7, BORCS5, BPGM, C18orf63, CACHD1, CACNA1C, CACNA2D3, CADM1, CALHM4, CAMK2G, CAMK2N1, CAMSAP1, CAMTA1, CAPN13, CAPN2, CASP7, CCBE1, CCDC102B, CCDC141, CCL15, CDAN1, CDC25B, CDC42EP1, CDH1, CDH13, CDH22, CDH23, CDH6, CDIN1, CDK5R1, CDK6, CDO1, CDR2, CDYL, CEMIP, CEP112, CHI3L2, CHP1, CHST15, CHST4, CLDN1, CLEC16A, CLIP1, CLMN, CMAS, CMIP, CMYA5, CNNM3, CNTN6, CNTNAP1, COG7, COL14A1, COL5A1, COLGALT2, CPEB1, CPNE5, CRIM1, CRTAC1, CSMD2, CSRNP1, CTNNA1, CTNNBL1, CTNND2, CTTNBP2, CUBN, CUEDC1, CXCL14, DAAM1, DAP, DCAF17, DCLK1, DCPS, DEAF1, DEUP1, DGKD, DGKI, DHCR24, DHRS3, DISC1, DLC1, DLG2, DLGAP4, DNAH5, DNAI2, DNAJC5G, DNER, DNHD1, DNMBP, DNMT3A, DOCK10, DOCK2, DOCK5, DOCK9, DPP10, DPP6, DRC10, DSCAML1, DSTYK, DTNA, DTYMK, DUSP6, DYNC1H1, EBF1, ECM2, EDN2, EFEMP1, EFHC1, EIF4G3, ELFN2, ELK3, ELN, EMC3, EML1, EMP1, ENAH, ENTPD2, EPB41L2, EPHA1, EPHA2, EPHB2, EPS15, EREG, ERI3, ERICH1, ERMN, ESR1, ESYT2, ETFRF1, ETV1, ETV6, EXOC6B, EXPH5, EZH1, F3, FAM124A, FBN1, FBXO33, FDX1, FER1L6, FGD2, FGFBP2, FGFR2, FGGY, FHDC1, FHIT, FHOD3, FIG4, FLT1, FMNL2, FNBP1, FOSL2, FOXN3, FOXO3, FOXP1, FOXP2, FRMD4B, FRYL, FXYD1, GAB1, GAB2, GABRB3, GALNT17, GALNT2, GALNT9, GAREM1, GFAP, GFOD1, GIPR, GJC1, GLB1L2, GLI3, GLIS3, GNAI3, GNAQ, GNB1, GOLPH3L, GPHN, GPR39, GPX4, GRIK4, GRIN2A, GSDME, GUCA1B, HAT1, HCRT, HDAC4, HDAC5, HEG1, HERC2, HK1, HLCS, HNRNPLL, HOATZ, HOMER1, HOXA1, HOXC10, HOXD4, HPD, HRCT1, HS3ST3B1, HSF2BP, IGF1R, IGF2BP2, IGSF11, IL18, IMMP2L, INF2, INPP4B, INVS, IQCK, ITGB3, ITGB5, ITPR1, ITPR2, ITPR3, ITPRIP, IWS1, JAK1, JAZF1, JMJD1C, JOSD1, KANK1, KANK4, KANSL1, KAT2B, KCNC4, KCND3, KCNIP1, KCNIP3, KCNJ4, KCNJ8, KCNK3, KCNMA1, KCNQ3, KCTD16, KIAA0825, KIAA2012, KIF16B, KIF23, KIF26B, KIFC3, KIRREL1, KIRREL3, KLHL29, KNG1, KRT33B, KRT7, KSR1, KYAT3, LAMB1, LARGE1, LATS1, LDLR, LDLRAD3, LDLRAD4, LEAP2, LEMD2, LEPR, LGALS1, LGALSL, LHFPL2, LIMS1, LITAF, LIX1, LMO3, LMTK3, LNPK, LONRF1, LPAR1, LRGUK, LRMDA, LRP1, LRP6, LRP8, LRRC3B, LRRC7, LRRC8A, LRRC8B, LRRC8D, LTBP1, LTO1, MAB21L4, MACF1, MACROD1, MAFK, MAML2, MAML3, MANBAL, MAP3K20, MAP3K3, MAP3K4, MAP4, MAP4K4, MAPK4, MAPKAPK5, MARCHF7, MATN2, MB21D2, MBP, MCC, MCMBP, ME3, MED15, MEGF9, MEIS1, METRNL, MICAL2, MPP4, MPRIP, MRPL14, MRTFA, MSH3, MSI2, MTA3, MTHFD1L, MTHFD2L, MTSS1, MVB12B, MYH9, MYLK, MYO18A, MYO1E, MYO5A, MYO7A, NAV2, NBEA, NCKAP5, NCOR2, NDRG1, NEBL, NEDD9, NEK11, NEK6, NFASC, NFIX, NHERF2, NLN, NME7, NMNAT2, NOC3L, NOX5, NPAS2, NPAS3, NPHP4, NPNT, NR2F2, NRG1, NRG2, NRG3, NRP2, NSD3, NSG1, NSMCE2, NTM, NTN1, NUAK1, NUDCD1, NUFIP2, NUP188, ODAD2, ODAD3, OLFML1, OSBPL10, OXCT1, OXTR, PACS1, PAG1, PAGR1, PALLD, PARD3, PARD3B, PARN, PARVA, PATJ, PBRM1, PBX1, PCBP4, PCDHGA4, PCSK5, PCYT1A, PDE1A, PDE2A, PDE7A, PDE8B, PDLIM1, PDPN, PDZRN3, PFDN1, PFKP, PGAP4, PGS1, PHF21A, PHLPP1, PI4KB, PIGU, PIPOX, PITPNC1, PITPNM3, PKIB, PKM, PKMYT1, PKNOX2, PLCD1, PLEC, PLEKHA2, PLEKHA7, PLEKHG1, PLEKHG4, PLEKHM2, PLXNA2, PLXNA4, POC1A, POLDIP3, POLK, POLR2F, PPFIA1, PPFIA4, PPL, PPM1B, PPP1R12B, PPP2R1B, PPP3CC, PPP3R1, PPTC7, PRDM2, PRICKLE2, PRKCA, PRKCE, PRKCH, PRKN, PROSER2, PROX1, PRR5L, PRSS23, PRTFDC1, PSEN2, PSMF1, PTK2, PTPA, PTPRJ, PTPRN2, PTTG1IP, R3HDM2, RAB11FIP1, RAB3B, RAET1E, RAI14, RALGAPA2, RAMP1, RAPGEF1, RASAL2, RASSF4, RBFOX2, RBKS, RBM38, RBMS2, RECK, RERE, RETREG1, RFTN1, RGL3, RHD, RNF121, RNF144B, RNF214, RNF216, RNF40, RNF43, RPTOR, RRBP1, RREB1, RRM2, RSBN1L, RTN4IP1, RTN4RL1, RUSC1, RXRG, S100A2, S100A3, S100A6, SAMD4A, SCAMP2, SCAPER, SCD5, SCNN1A, SDC2, SDC4, SDR42E1, SEC14L1, SEL1L3, SELENOH, SEMA7A, SEPTIN11, SEPTIN4, SEPTIN8, SEPTIN9, SETBP1, SGK3, SGMS1, SH3PXD2A, SH3RF1, SHB, SHISA9, SHROOM3, SIPA1L2, SLC12A6, SLC15A3, SLC18B1, SLC1A2, SLC22A23, SLC25A13, SLC2A1, SLC2A4, SLC39A11, SLC41A3, SLC43A3, SLC44A2, SLC6A11, SLC9A9, SLCO3A1, SLX4, SLX4IP, SMAD3, SMCO4, SMG6, SND1, SNUPN, SNX24, SORBS3, SORCS2, SORL1, SP1, SP3, SPAG17, SPATA4, SPATS2, SPATS2L, SPECC1, SPON1, SPSB4, SPTB, SPTLC3, SRCIN1, SREBF1, SRSF8, SSH1, SST, ST6GALNAC6, ST8SIA1, STAG1, STARD13, STAT3, STAU2, STIM1, STYXL1, SUSD6, SVIL, SYN3, SYNPO2, SYT1, SYTL2, TACC1, TANC1, TANGO6, TARS3, TASP1, TBC1D1, TBC1D4, TCF7L1, TCF7L2, TECR, TENM4, TFF3, TGFB2, TGFBI, THADA, THOC6, THSD7A, THY1, TIAM1, TIMP3, TJP2, TK2, TMC8, TMCO4, TMED10, TMEFF2, TMEM109, TMEM160, TMEM63A, TNRC6A, TP73, TPGS2, TRAF2, TRAF3IP2, TRIM29, TSNARE1, TSPAN18, TTC7A, TTLL5, TTYH1, TUBB2B, TUFT1, UBAC2, UBE2H, UBE2L6, UBIAD1, UBTD1, UHRF1, UNC5C, UNC5D, UQCC1, USP10, USP37, USP42, USP43, UST, VAC14, VANGL1, VGLL4, VMP1, VOPP1, VPS13D, VWF, WDR70, WIPI1, WNT5B, WWP2, XKR6, XPNPEP1, XXYLT1, XYLT1, YEATS2, YPEL2, ZBTB18, ZBTB47, ZC3H4, ZC3H7B, ZDHHC7, ZEB2, ZFHX3, ZFPM2, ZFYVE1, ZHX3, ZMYND11, ZNF160, ZNF365, ZNF395, ZNF407, ZNF518B, ZNF521, ZNF655, ZNF827, ZSWIM6, ZZZ3
Column: 401_2023_2668_MOESM2_ESM.xlsx-Suppl_Table_6_DMP-gene

Paper: PMC10808175
